Paper: PMC12043974
Source: Rummagene, which extracts columns of genes from supplementary tables. Genes are given as human symbols even where the study used another organism, and not in the table's order.

Column: 41598_2025_Article_223.nxml-Table_5-Function
Genes (10): F10 F3 F11 F7 F9 F12 F8 ATP5PF F2 F5
